Paper: PMC5797518
Gene lists read by software from the paper's tables and supplementary files (Rummagene). Names were converted to human gene symbols, whatever the organism studied; row order is not kept.

Column: v1.xml-Table_3-SSV_2
Genes (5): CYRIB, RPS13, ANKRD11, CD2, CD6
